Paper: PMC6403743
Source: Rummagene, which extracts columns of genes from supplementary tables. Genes are given as human symbols even where the study used another organism, and not in the table's order.

Column: polymers-10-00584.nxml--Code
Caption: Diphenyl guanidine was obtained from Flexys, Belgium, and the other amines as detailed in **Table 1**  Typical information of amines used in this studyDPGHEXDECOCTCYCDICQUI
Genes (5): CYCS, HHEX, PLXNA2, PTEN, SLC25A10
